Paper: PMC12814620
Source: Rummagene, which extracts columns of genes from supplementary tables. Genes are given as human symbols even where the study used another organism, and not in the table's order.

Column: VMS3-12-e70791.nxml-TABLE_5-Unnamed_0
Genes (5): CFTR CP DMPK MMP12 OCA2
